Paper: PMC5047348
Source: Rummagene, which extracts columns of genes from supplementary tables. Genes are given as human symbols even where the study used another organism, and not in the table's order.

Column: 13073_2016_349_MOESM3_ESM.xlsx-Table_S3-Gene_symbol
Genes (574): ABCB1, ABL1, ABL2, ACACA, ACAD8, ACO1, ACSL3, ACSL6, ACTB, ACTG1, ACTG2, ACVR1B, ACVR2A, ADAM10, ADCY1, ADGRL2, AFDN, AFF4, AGO3, AHCTF1, AHNAK, AHR, AKAP9, AKT1, ALK, AMER1, ANK3, ANKHD1, APAF1, APC, AQR, ARAF, ARAP3, ARFGAP1, ARFGAP3, ARFGEF1, ARFGEF2, ARHGAP26, ARHGAP29, ARHGAP35, ARHGEF2, ARHGEF6, ARID1A, ARID1B, ARID2, ARID4A, ARID4B, ARID5B, ASH1L, ASPM, ASXL1, ATF1, ATIC, ATM, ATP6AP2, ATR, ATRX, AXIN1, AXIN2, B2M, BAP1, BAX, BAZ2A, BAZ2B, BCL11A, BCL6, BCLAF1, BCOR, BIRC3, BLM, BMAL1, BMPR2, BNC2, BPTF, BRAF, BRCA1, BRCA2, BRWD1, BTK, BUB1, CAD, CAPN7, CARD11, CARM1, CASP1, CASP10, CASP8, CAST, CAT, CBFB, CBL, CBLB, CBLC, CCAR1, CCND1, CCND2, CCT5, CD79A, CD79B, CDC27, CDC73, CDH1, CDK12, CDK4, CDKN1A, CDKN1B, CDKN2A, CEBPA, CEP290, CHD1L, CHD2, CHD3, CHD4, CHD6, CHD8, CHD9, CHEK2, CIC, CIITA, CLASP2, CLCC1, CLOCK, CLSPN, CLTC, CNOT1, CNOT3, CNOT4, CNTNAP1, COL1A1, COPS2, CREBBP, CRLF2, CRNKL1, CRTC3, CSDE1, CSF1R, CSF3R, CSNK1G3, CSNK2A1, CTCF, CTNNB1, CTNND1, CTTN, CUL1, CUL2, CUL3, CUX1, CYLD, CYTH4, DAXX, DCC, DDR2, DDX3X, DDX5, DEPDC1B, DHX15, DHX35, DHX9, DICER1, DIS3, DLC1, DLG1, DNAJC11, DNM2, DNMT3A, DTX1, EEF1A1, EEF1B2, EFTUD2, EGFR, EGR2, EIF1AX, EIF2AK3, EIF4A2, EIF4G1, EIF4G3, ELF1, ELF3, ELF4, EP300, EPC1, EPHA1, EPHA2, EPHA4, EPHB2, ERBB2, ERBB3, ERBB4, ERBIN, ERCC2, ESR1, ETV6, EZH2, F8, FAF1, FANCI, FAS, FAT1, FAT2, FBXO11, FBXW7, FCRL4, FGFR1, FGFR2, FGFR3, FIP1L1, FKBP5, FLCN, FLT3, FMR1, FN1, FOXA1, FOXA2, FOXP1, FRG1, FSIP2, FUBP1, FUS, FXR1, G3BP1, G3BP2, GATA2, GATA3, GNA11, GNAI1, GNAI2, GNAQ, GNAS, GNG2, GOLGA5, GPS2, GPSM2, GRIN2A, H1-5, H3-3A, H3C2, HCFC1, HDAC3, HDAC9, HERC2, HGF, HLA-A, HLA-B, HLF, HNF1A, HNRNPDL, HRAS, HSP90AA1, HSP90AB1, HSPA8, ICE1, IDH1, IDH2, IGF2R, IKZF3, IL7R, ING1, INPP4A, INPPL1, IRAK1, IREB2, IRF1, IRF2, IRF4, IRF6, IRF7, IRS2, ITGA9, ITSN1, JAK1, JAK2, JAK3, JMY, KALRN, KAT6B, KDM5C, KDM6A, KDR, KEAP1, KIT, KLF4, KLF6, KLHL6, KMT2A, KMT2C, KMT2D, KRAS, LAMA2, LCP1, LDHA, LIMA1, LNPEP, LRP6, LRPPRC, LUC7L2, LZTS1, MACF1, MAD1L1, MAGI2, MAP2K1, MAP2K2, MAP2K4, MAP3K1, MAP3K11, MAP3K13, MAP3K4, MAP4K1, MAP4K3, MAT2A, MAX, MCC, MCM3, MCM8, MECOM, MED1, MED12, MED17, MED23, MED24, MEF2C, MEN1, MET, MFNG, MGA, MGMT, MLH1, MLH3, MMP2, MNDA, MPL, MRTFA, MSH2, MSH3, MSH6, MSR1, MTOR, MTREX, MUC20, MUTYH, MYB, MYC, MYCN, MYD88, MYH10, MYH11, MYH14, MYH9, NAP1L1, NCF2, NCK1, NCKAP1, NCOR1, NCOR2, NDRG1, NEDD4L, NF1, NF2, NFATC4, NFE2L2, NFKB2, NFKBIE, NKAP, NKX3-1, NOTCH1, NOTCH2, NPM1, NR2F2, NR4A2, NRAS, NSD1, NSD2, NSD3, NTN4, NTRK2, NUP107, NUP93, NUP98, NUTM1, NXF1, OGG1, OPCML, PABPC1, PABPC3, PAX5, PBRM1, PCBP1, PCDH18, PCSK5, PCSK6, PDGFRA, PDGFRL, PER1, PGR, PHF6, PHOX2B, PIK3C2B, PIK3CA, PIK3CB, PIK3R1, PIK3R2, PIK3R3, PIP5K1A, PLCB1, PLCG1, PLCG2, PLXNA1, PLXNB2, POLE, POLR2B, POLR3B, POM121, POT1, PPARG, PPM1D, PPP2R1A, PPP2R5A, PPP2R5C, PPP6C, PRDM1, PRKAR1A, PRKCZ, PRPF8, PRRX1, PSIP1, PSMA6, PSMD11, PSME3, PTCH1, PTEN, PTGS1, PTPN11, PTPN12, PTPRC, PTPRF, PTPRJ, PTPRU, RAC1, RAD21, RAD23B, RAD54B, RAD54L, RAF1, RASA1, RASA2, RASGRP1, RB1, RBBP7, RBBP8, RBM10, RBM5, RET, RFC4, RGS3, RHEB, RHOA, RHOT1, RNF43, RNF6, ROBO2, ROS1, RPGR, RPL10, RPL22, RPL5, RPS15, RPSA2, RRAS2, RTN4, RUNX1, SCAI, SEC24D, SEC31A, SETBP1, SETD1A, SETD2, SETDB1, SF3A3, SF3B1, SFPQ, SH2B3, SHMT1, SIN3A, SLC67A1, SMAD2, SMAD4, SMARCA1, SMARCA4, SMARCB1, SMARCD1, SMC1A, SMO, SMURF2, SOS1, SOS2, SOX17, SOX9, SPEN, SPOP, SPRR3, SPTAN1, SRC, SRGAP1, SRGAP3, SRSF2, STAG1, STAG2, STARD13, STIP1, STK11, STK4, SUFU, SUZ12, SVEP1, SYK, SYNCRIP, SYNE1, TAF1, TAOK1, TAOK2, TBL1XR1, TBX3, TCF12, TCF4, TCF7L2, TENT5C, TERT, TET2, TFDP1, TFDP2, TGFBR2, THRAP3, TJP1, TJP2, TLR2, TNPO1, TNPO2, TOM1, TP53, TP53BP1, TRAF3, TRERF1, TRIO, TRIP10, TRRAP, TSC1, TSC2, TXNIP, U2AF1, UBR5, UPF3B, USP6, VHL, VIM, WASF3, WIPF1, WNK1, WNT5A, WT1, WWOX, XPO1, XRN1, YBX1, YBX3, ZC3H11A, ZC3H18, ZFHX3, ZFP36L1, ZFP36L2, ZMYM2, ZMYM3, ZNF292, ZNF638, ZNF750, ZNF814
